Paper: PMC11686977 (part 3 of 3)
Source: Rummagene, which extracts columns of genes from supplementary tables. Genes are given as human symbols even where the study used another organism, and not in the table's order.

Column: 12967_2024_5960_MOESM9_ESM.xlsx-Sheet1-Unnamed_8
Genes (1751): AAAS, AAGAB, AARS2, AATF, ABCD1, ABCD3, ABCE1, ABCF1, ABCF2, ABCF3, ABHD12, ABHD16A, ABI1, ACACA, ACADM, ACADVL, ACAP1, ACIN1, ACOT7, ACOT8, ACP1, ACSL1, ACSL3, ACSL4, ACTA1, ACTB, ACTBL2, ACTL8, ACTN1, ACTN2, ACTN4, ACTR1A, ADAR, ADD1, ADD3, ADGRA3, ADNP, AFDN, AFG3L2, AFTPH, AGGF1, AGK, AGO2, AGPS, AHCY, AHCYL1, AHNAK, AHR, AHSA1, AIFM1, AIMP1, AIMP2, AKAP13, AKAP8, AKAP8L, AKT1S1, ALB, ALDH18A1, ALDH2, ALDH3A2, ALDH4A1, ALG11, ALG2, ALKBH5, ALPP, ALYREF, ANAPC7, ANKLE2, ANLN, ANP32A, ANP32B, ANP32E, ANXA1, ANXA11, ANXA2, ANXA7, ANXA9, AP2B1, AP3M1, AP3S1, APEH, APLP2, APOL2, APOOL, APP, ARCN1, ARF3, ARF4, ARF6, ARFGAP1, ARFGAP2, ARFGAP3, ARG1, ARHGAP12, ARHGAP27, ARHGAP5, ARHGEF1, ARHGEF11, ARHGEF17, ARHGEF6, ARHGEF7, ARID1A, ARID3A, ARIH1, ARL1, ARL8A, ARL8B, ARVCF, ASB3, ASCC2, ASCC3, ASPH, ASS1, ATAD1, ATAD3A, ATAD3B, ATG3, ATP1A1, ATP2A2, ATP5F1A, ATP5F1B, ATP5F1C, ATP5MF, ATP5MG, ATP5PO, ATP6V0D1, ATP6V1A, ATP6V1H, ATXN2L, ATXN3, AZGP1, BAG4, BAIAP2, BCAR1, BCCIP, BCKDHA, BCKDK, BCLAF1, BCR, BDH1, BIRC2, BLMH, BRD9, BRIX1, BUB3, BUD31, BYSL, C1QBP, CACTIN, CAD, CALD1, CALML3, CALR, CALU, CAMK2B, CAMK2G, CAND1, CANX, CAPN1, CAPRIN1, CAPZA1, CAPZA2, CAPZB, CASK, CAT, CAVIN1, CBX3, CBX8, CCAR1, CCAR2, CCDC124, CCDC174, CCDC47, CCDC50, CCDC6, CCDC80, CCDC9, CCN1, CCNK, CCT3, CCT4, CCT5, CCT6A, CCT6B, CCT7, CCT8, CDC16, CDC23, CDC27, CDC37, CDC42BPB, CDC42BPG, CDC42EP1, CDC42EP3, CDC42EP4, CDC5L, CDC73, CDH1, CDH2, CDH3, CDK11B, CDK5RAP3, CDSN, CELF1, CEP85, CEPT1, CETN2, CFL1, CGGBP1, CHAF1A, CHAMP1, CHCHD1, CHD4, CHERP, CHTF18, CIRBP, CKAP4, CKAP5, CKMT1A, CLASP1, CLASRP, CLCC1, CLINT1, CLNS1A, CLPB, CLPX, CLTC, CMAS, CNN2, CNN3, CNOT12, CNOT9, CNP, COL5A1, COMT, COPA, COPB1, COPB2, COPE, COPG1, COQ8B, CORO1B, CORO1C, CORO2A, COX15, COX6C, CPEB4, CPSF1, CPSF2, CPSF3, CPSF6, CPSF7, CPT1A, CPVL, CRKL, CRTAP, CRTC2, CRYBG1, CSDE1, CSE1L, CSNK1A1, CSNK1D, CSNK2A1, CSRP1, CSTA, CSTF2, CTBP2, CTNNA1, CTNNA2, CTNNB1, CTNND1, CTPS1, CTSB, CTSD, CTSZ, CTTN, CWC15, CWC25, CYC1, CYFIP1, DAP3, DARS1, DAZAP1, DBN1, DBNL, DBR1, DBT, DCAF7, DCD, DCUN1D5, DCXR, DDB1, DDOST, DDRGK1, DDX1, DDX17, DDX21, DDX23, DDX27, DDX39A, DDX39B, DDX3X, DDX41, DDX42, DDX46, DDX47, DDX49, DDX5, DDX50, DDX56, DDX6, DECR2, DEK, DFFA, DGCR2, DGKA, DHCR24, DHRS7B, DHTKD1, DHX15, DHX16, DHX29, DHX30, DHX36, DHX38, DHX57, DHX8, DHX9, DIAPH3, DIMT1, DKC1, DLAT, DLD, DLG1, DLGAP4, DLST, DMAC2, DNA2, DNAJA1, DNAJA2, DNAJA3, DNAJB1, DNAJB12, DNAJC10, DNAJC11, DNAJC16, DNAJC19, DNAJC21, DNAJC7, DNAJC9, DNM2, DNMT1, DPM1, DPYSL3, DRG1, DRG2, DSC1, DSC3, DSG1, DSG2, DSP, DSTN, DTX3L, DUSP11, DUSP12, DVL2, DVL3, EARS2, ECHS1, ECSIT, EDC3, EDC4, EEF1A1, EEF1A2, EEF1B2, EEF1D, EEF1E1, EEF1G, EEF2, EEF2K, EFHD1, EFR3A, EFTUD2, EGFR, EHD1, EHD2, EHD3, EHD4, EHF, EIF1AX, EIF2AK2, EIF2S1, EIF2S2, EIF2S3, EIF3A, EIF3B, EIF3CL, EIF3D, EIF3E, EIF3F, EIF3G, EIF3H, EIF3I, EIF3J, EIF3K, EIF3L, EIF3M, EIF4A1, EIF4A2, EIF4A3, EIF4B, EIF4E, EIF4E2, EIF4G1, EIF4G2, EIF4H, EIF5, EIF5AL1, EIF5B, ELAVL1, ELF1, ELF2, ELOVL5, ELP1, ELP5, EMC1, EMD, ENO1, EPB41L2, EPB41L4B, EPG5, EPN1, EPN3, EPPK1, EPRS1, EPS15, EPS15L1, EPS8, EPS8L1, ERAL1, ERBIN, ERC1, ERCC2, ERP44, ESF1, ESRP1, ESS2, ESYT1, ESYT2, ETF1, ETV6, EWSR1, EXD2, EXOC4, EXOC6B, EXOC8, EXOSC2, EZR, FABP5, FAF1, FAF2, FAM120A, FAM20B, FAM234A, FAM50A, FARP1, FARP2, FARS2, FARSA, FASN, FASTKD1, FASTKD2, FASTKD4, FASTKD5, FAU, FBL, FBLN2, FBXO2, FEN1, FEZ2, FGD6, FIP1L1, FKBP10, FKBP11, FKBP3, FKBP8, FKBP9, FLAD1, FLG, FLG2, FLII, FLNA, FLNB, FLNC, FNBP1L, FNDC3B, FTSJ1, FTSJ3, FUBP1, FUBP3, FUS, FUT8, FXR1, FYCO1, G3BP1, G3BP2, GADD45GIP1, GALNT3, GANAB, GAPDH, GAPVD1, GAR1, GARS1, GART, GATA6, GATAD2A, GCAT, GCDH, GCN1, GFM1, GFPT1, GGCT, GIGYF2, GLRX3, GLT8D1, GMPPA, GMPS, GNA12, GNAI2, GNL3, GOLGA2, GOLPH3, GOPC, GORASP1, GOSR2, GPATCH3, GPKOW, GPRC5A, GPX8, GRHL2, GRSF1, GSDMA, GSDMD, GSR, GTF2B, GTF2E1, GTF2E2, GTF2I, GTPBP10, GTPBP4, H1-0, H1-1, H1-10, H1-3, H1-5, H2AC20, H2AZ2, H2BC21, H3-3A, H4C1, HACD3, HADHA, HADHB, HAT1, HAX1, HBA1, HBB, HBS1L, HDAC1, HDAC6, HDGF, HDLBP, HECTD3, HELLS, HELZ, HEXB, HEXIM1, HFE, HGS, HK2, HLA-B, HLTF, HMCES, HMGA1, HMGA2, HMGB1, HMGB2, HMGN2, HNRNPA0, HNRNPA1, HNRNPA2B1, HNRNPA3, HNRNPAB, HNRNPC, HNRNPD, HNRNPDL, HNRNPF, HNRNPH1, HNRNPH2, HNRNPH3, HNRNPK, HNRNPL, HNRNPLL, HNRNPM, HNRNPR, HNRNPU, HNRNPUL1, HNRNPUL2, HOMER3, HOOK2, HOXC12, HP1BP3, HRNR, HSD17B10, HSD17B12, HSDL2, HSP90AA1, HSP90AB1, HSP90B1, HSPA1B, HSPA2, HSPA5, HSPA8, HSPA9, HSPB1, HSPD1, HSPH1, HTATSF1, HYCC1, IARS1, IARS2, IDH2, IDH3B, IFI16, IGBP1, IGF2BP1, IGF2BP2, IGF2BP3, IGLL5, IK, ILF2, ILF3, IMMT, IMP3, IMPDH1, IMPDH2, INF2, INTS3, IPO5, IPO7, IPO9, IQGAP1, IQGAP2, ITGB4, ITPKC, ITSN2, IVNS1ABP, IWS1, JAK1, JUP, KANK2, KARS1, KBTBD3, KCTD5, KDM3B, KDM5B, KHDRBS1, KHSRP, KIAA1217, KIAA1671, KIF22, KIF2A, KIF3A, KIF3B, KIF4A, KIF5B, KIF9, KIFAP3, KIFC1, KLC1, KLF3, KLHL22, KPNA2, KPNA3, KPNA4, KPNA6, KPNB1, KRAS, KRI1, KRR1, KRT1, KRT10, KRT14, KRT15, KRT16, KRT17, KRT18, KRT19, KRT2, KRT20, KRT23, KRT4, KRT5, KRT6A, KRT6B, KRT7, KRT72, KRT77, KRT78, KRT79, KRT8, KRT80, KRT81, KRT84, KRT85, KRT9, KTN1, L2HGDH, LAMB3, LAMC2, LARP1, LARP4, LARP4B, LARP7, LARS1, LASP1, LBR, LCN1, LDB1, LEMD2, LENG8, LIG3, LIMA1, LIMCH1, LIN7C, LINS1, LLGL1, LMNA, LMNB1, LMNB2, LMO7, LONP1, LOXL2, LPCAT1, LPP, LRPPRC, LRRC47, LRRC59, LRSAM1, LSG1, LSM12, LSM14A, LSM14B, LSM4, LSR, LTBP1, LTF, LUC7L2, LUZP1, LYAR, LYZ, MACC1, MAD1L1, MAGT1, MAIP1, MAP1B, MAP1S, MAP4, MAP4K3, MAP4K5, MAPK1, MAPRE1, MAPRE3, MARS1, MATR3, MBOAT7, MCAT, MCCC1, MCCC2, MCM2, MCM3, MCM4, MCM5, MCM6, MCM7, MCMBP, MCU, MECP2, MED15, MESD, MEST, METTL13, METTL3, MFAP1, MFN2, MICU2, MISP, MKI67, MKRN2, MOGS, MORF4L2, MPC2, MPG, MPHOSPH10, MRE11, MRM2, MRPL1, MRPL11, MRPL13, MRPL14, MRPL15, MRPL16, MRPL17, MRPL19, MRPL20, MRPL22, MRPL23, MRPL24, MRPL28, MRPL3, MRPL37, MRPL38, MRPL39, MRPL4, MRPL40, MRPL41, MRPL43, MRPL44, MRPL45, MRPL46, MRPL47, MRPL48, MRPL49, MRPL55, MRPL58, MRPL9, MRPS10, MRPS11, MRPS12, MRPS14, MRPS15, MRPS16, MRPS17, MRPS18A, MRPS18B, MRPS2, MRPS21, MRPS22, MRPS23, MRPS24, MRPS25, MRPS26, MRPS27, MRPS28, MRPS31, MRPS33, MRPS34, MRPS35, MRPS5, MRPS6, MRPS7, MRPS9, MRTFA, MSH2, MSH6, MSI1, MSI2, MT-ATP6, MTA3, MTCH1, MTCH2, MTCL1, MTDH, MTHFD1, MTIF2, MTREX, MTX1, MYBBP1A, MYH14, MYH9, MYL12B, MYL6, MYL9, MYO1B, MYO1C, MYOF, NACA, NACC1, NAGK, NAMPT, NAP1L1, NAPA, NAT10, NBN, NCBP1, NCBP3, NCEH1, NCKAP1, NCOA5, NCOR2, NDUFA10, NDUFA13, NDUFA5, NDUFA6, NDUFB10, NDUFB5, NDUFS1, NDUFS2, NDUFS3, NDUFS7, NDUFV1, NELFB, NELFCD, NELFE, NES, NF2, NFATC2IP, NFIB, NFS1, NFYB, NIPSNAP1, NME2, NOA1, NOLC1, NOMO2, NONO, NOP58, NOP9, NOTCH2, NPEPPS, NPLOC4, NPM1, NSF, NSFL1C, NSUN2, NSUN4, NSUN5, NTPCR, NUB1, NUCB1, NUCB2, NUCLEOLIN, NUDC, NUDT16L1, NUDT21, NUFIP2, NUMA1, NUMB, NUP153, NUP155, NUP205, NUP85, NUP93, NUP98, NXF1, OAT, OCIAD1, OGDH, OLA1, OPA1, OSBPL11, OSBPL3, OSBPL9, OSTC, OTUD4, OXA1L, P3H2, P3H3, P3H4, P4HA1, P4HB, PABPC1, PABPC4, PABPN1, PACSIN2, PACSIN3, PADI2, PAIP1, PALLD, PALM2AKAP2, PALS1, PALS2, PANK4, PARD3, PARN, PARP1, PARP9, PATJ, PAXBP1, PBX2, PBXIP1, PC, PCBP1, PCBP2, PCCA, PCCB, PCF11, PCK2, PCNA, PCYT1A, PDAP1, PDCD11, PDCD4, PDCD6IP, PDHA1, PDHB, PDHX, PDIA3, PDIA6, PDLIM5, PDLIM7, PDP1, PDS5A, PDS5B, PDXDC1, PELO, PEPD, PES1, PFKFB2, PFKL, PFKM, PFKP, PFN1, PFN2, PGAM5, PGRMC1, PHAX, PHB2, PHF5A, PHF6, PHGDH, PHLDB2, PI4KA, PICALM, PIGK, PIGS, PIK3C2B, PIP, PIP5K1A, PKM, PKN2, PKP1, PKP2, PKP3, PLAA, PLEC, PLEKHA6, PLOD3, PML, PMPCB, PNKP, POLD1, POLD2, POLDIP3, POLE2, POLR1F, POLR2A, POLR2B, POLR2C, PON2, POP1, PPA1, PPA2, PPARD, PPFIA1, PPFIBP1, PPHLN1, PPIA, PPIB, PPIL2, PPIL4, PPL, PPM1G, PPME1, PPP1CA, PPP1CB, PPP1CC, PPP1R10, PPP1R13L, PPP1R18, PPP1R9B, PPP2CB, PPP2R1A, PPP2R2A, PPP2R3A, PPP2R5C, PPP3CA, PPP4C, PPP4R1, PPP6C, PPP6R3, PQBP1, PRCC, PRDX1, PRDX2, PRDX3, PRDX4, PREB, PRKAA1, PRKAG2, PRKAR2A, PRKCI, PRKCSH, PRKDC, PRMT1, PRMT5, PRORP, PRP4K, PRPF19, PRPF3, PRPF31, PRPF38A, PRPF4, PRPF40A, PRPF6, PRPF8, PRPS1L1, PRRC2A, PRRC2B, PRRC2C, PRSS3, PSIP1, PSMA3, PSMA4, PSMA5, PSMA7, PSMB4, PSMC1, PSMC2, PSMC3, PSMC4, PSMC5, PSMD2, PSMD3, PSMD4, PSMD5, PSME3, PSPC1, PTBP1, PTBP3, PTCD1, PTCD3, PTGES, PTGES2, PTGES3, PTK2, PTPN1, PTPN13, PTPN6, PTPN9, PTPRF, PTRH2, PUF60, PUM1, PUM2, PURA, PURB, PWP1, PXN, QARS1, QRICH1, QSOX2, RAB10, RAB11FIP1, RAB11FIP5, RAB12, RAB13, RAB14, RAB18, RAB1B, RAB20, RAB31, RAB32, RAB34, RAB3B, RAB3GAP2, RAB5C, RAB6B, RAB8A, RABL3, RAC1, RAC2, RACGAP1, RACK1, RAD23A, RAE1, RAF1, RAI14, RALA, RALY, RALYL, RAMAC, RAN, RANBP1, RANBP2, RANGAP1, RAP1A, RARS1, RARS2, RAVER1, RBBP4, RBBP5, RBBP6, RBFOX2, RBM10, RBM12B, RBM14, RBM15, RBM17, RBM19, RBM22, RBM25, RBM26, RBM27, RBM3, RBM33, RBM39, RBM4, RBM42, RBM47, RBM4B, RBM6, RBM8A, RBMS1, RBMS2, RBMX, RBMXL1, RBSN, RCC2, RCN1, RCN2, RDH13, RECQL, REL, RER1, RFC1, RFC2, RFC3, RFC4, RFC5, RFX5, RHEB, RHOA, RHOG, RHOT1, RHOT2, RIMOC1, RIPK1, RMDN3, RNF113A, RNF216, RNGTT, RNH1, RNMT, RP9, RPA1, RPA2, RPA3, RPAIN, RPAP3, RPL10, RPL10A, RPL11, RPL12, RPL13, RPL13A, RPL14, RPL15, RPL17, RPL18, RPL18A, RPL19, RPL21, RPL22, RPL23, RPL23A, RPL24, RPL26, RPL26L1, RPL27, RPL27A, RPL28, RPL29, RPL3, RPL30, RPL31, RPL32, RPL34, RPL35, RPL35A, RPL37A, RPL38, RPL4, RPL5, RPL6, RPL7, RPL7A, RPL8, RPL9, RPLP0, RPLP1, RPLP2, RPN1, RPN2, RPRD2, RPS10, RPS11, RPS12, RPS13, RPS14, RPS15A, RPS16, RPS17, RPS18, RPS19, RPS2, RPS20, RPS21, RPS23, RPS24, RPS25, RPS26, RPS27, RPS28, RPS3, RPS3A, RPS4X, RPS5, RPS6, RPS6KA4, RPS7, RPS8, RPS9, RPSA, RPTOR, RRAS2, RRBP1, RRP15, RRP9, RSL1D1, RTCA, RTCB, RTN3, RTRAF, RUNX1, RUVBL1, RUVBL2, RWDD1, RWDD4, S100A10, S100A14, S100A7, S100A8, S100A9, SAFB, SAFB2, SAMD1, SAMD4B, SAMHD1, SARNP, SARS1, SARS2, SART1, SART3, SBSN, SCAF11, SCAMP3, SCP2, SCRIB, SCYL1, SCYL2, SCYL3, SDF4, SDHA, SDHB, SEC16A, SEC22B, SEC23B, SEC23IP, SEC24C, SEC31A, SEC61B, SEC61G, SEMA3A, SEPTIN10, SEPTIN2, SEPTIN7, SEPTIN9, SERBP1, SERPINA2, SERPINB12, SERPINB3, SERPINH1, SET, SF1, SF3A1, SF3A2, SF3A3, SF3B1, SF3B2, SF3B3, SF3B4, SF3B6, SFN, SFPQ, SFSWAP, SFXN1, SFXN3, SGPL1, SH2D4A, SH3BP4, SH3GL1, SKIC8, SKP1, SKP2, SLBP, SLC10A4, SLC12A4, SLC16A1, SLC1A3, SLC25A1, SLC25A10, SLC25A11, SLC25A12, SLC25A13, SLC25A19, SLC25A22, SLC25A24, SLC25A3, SLC25A35, SLC25A4, SLC25A5, SLC25A6, SLC27A4, SLC2A1, SLC35B2, SLC35E1, SLC3A2, SLC4A1AP, SLIRP, SLU7, SLX9, SMAD3, SMARCA5, SMARCB1, SMARCC2, SMARCE1, SMC1A, SMC2, SMC3, SMC4, SMCHD1, SMNDC1, SMU1, SNAP29, SND1, SNRNP200, SNRNP40, SNRNP70, SNRPA, SNRPA1, SNRPB, SNRPC, SNRPD1, SNRPD2, SNRPD3, SNRPE, SNRPF, SNW1, SNX18, SNX29, SNX6, SNX8, SNX9, SOX15, SPEN, SPG7, SPTAN1, SPTLC1, SQOR, SQSTM1, SRGAP1, SRM, SRP14, SRP54, SRP68, SRP72, SRP9, SRPK1, SRPRA, SRPRB, SRRT, SRSF1, SRSF10, SRSF3, SRSF4, SRSF6, SRSF7, SRSF8, SRSF9, SSB, SSBP1, SSH3, SSR1, SSR3, SSR4, ST13, STAM, STAT1, STAT2, STAU1, STIM1, STIM2, STIP1, STK25, STK3, STK4, STOML2, STON2, STRAP, STRBP, STT3B, STUB1, STX17, STX6, SUB1, SUFU, SUGP1, SUGT1, SUMF2, SUN2, SUPT4H1, SUPT5H, SUPT6H, SUPV3L1, SYMPK, SYNCRIP, TADA2B, TAF15, TAGLN2, TAMM41, TAP2, TAPBP, TARDBP, TARS1, TARS2, TASOR, TAX1BP1, TBC1D5, TBK1, TBL1XR1, TCEA1, TCOF1, TCP1, TDP2, TDRKH, TEAD3, TECR, TFAM, TFAP2A, TFAP2D, TFB1M, TFB2M, TFCP2, TFG, TFIP11, TFRC, TGM1, TGM2, TGM3, THBS1, THOC2, THRAP3, THUMPD3, TIA1, TIAL1, TIMM23, TIMM29, TIMM50, TIPRL, TJP1, TJP2, TJP3, TK1, TLK2, TLN1, TMED10, TMED2, TMED3, TMEM214, TMEM33, TMEM41B, TMEM43, TMPO, TNPO1, TNRC6B, TNS3, TOLLIP, TOM1, TOMM34, TOMM70, TOP1, TOP2A, TOP3A, TOR1AIP1, TOX4, TPD52L1, TPD52L2, TPI1, TPM1, TPM2, TPM3, TPX2, TRA2A, TRA2B, TRAP1, TRIM25, TRIM26, TRIM28, TRIM29, TRIM32, TRIM4, TRIM47, TRIOBP, TRIP10, TRIP13, TRIP6, TRIR, TRMT10C, TRMT1L, TRMT2A, TSG101, TSLIG3A, TSLIG3B, TSR1, TST, TTC4, TUBA1A, TUBA1C, TUBA4A, TUBB, TUBB2A, TUBB3, TUBB4A, TUBB4B, TUBB6, TUBG1, TUFM, TXLNA, TXN, TXNIP, U2AF1, U2AF2, U2SURP, UACA, UBA52, UBAC2, UBAP2, UBAP2L, UBE2Q2, UBE4A, UBP1, UFD1, UFL1, UGDH, UGGT1, UHRF1, UNC45A, UPF1, UPF3B, UPP1, UQCRC2, URGCP, USP10, USP13, USP14, USP4, USP5, USP54, USP7, USP9X, UTP14A, UTP3, UXS1, VAPA, VAPB, VARS1, VCP, VDAC1, VDAC2, VIM, VKORC1L1, VMP1, VPS16, VPS45, VPS4B, VWA8, WBP11, WBP4, WDHD1, WDR1, WDR5, WDR82, WRNIP1, XIAP, XPNPEP1, XPO1, XRCC1, XRCC5, XRCC6, XRN2, YAP1, YARS1, YBX1, YES1, YIPF5, YLPM1, YME1L1, YTHDC1, YTHDF1, YTHDF2, YTHDF3, YWHAB, YWHAE, YWHAG, YWHAH, YWHAQ, YWHAZ, YY1, ZBTB7B, ZC3H14, ZC3H18, ZC3H4, ZC3HAV1, ZCCHC8, ZFR, ZFYVE19, ZG16B, ZGPAT, ZMAT2, ZNF143, ZNF185, ZNF207, ZNF326, ZNF609, ZNF638, ZNF691, ZNF787, ZRANB2, ZW10, ZYX
